Paper: PMC13617688
Gene lists read by software from the paper's tables and supplementary files (Rummagene). Names were converted to human gene symbols, whatever the organism studied; row order is not kept.

Column: 12967_2026_8504_MOESM2_ESM.docx-0-Gene_human
Genes (8): CD44, CHI3L1, GAPDH, LATS1, LATS2, OLIG2, SOX2, TDG
